Gene lists read by software from the paper's tables and supplementary files (Rummagene). Names were converted to human gene symbols, whatever the organism studied; row order is not kept.

Genes (21): ALX1, B3GALNT1, CCDC8, CX3CL1, CYP1B1, DIO2, GSDME, HOXA11, HOXA9, HOXB2, ICAM1, LAPTM5, PCSK1, PMEPA1, RGS1, SLC22A3, SPARC, SPART, TFPI2, TINAGL1, ZNF114
Column: 1471-2164-15-S9-S2.nxml--Gene_Symbol
Caption: NSCLC tissues were treated. Thus, we compared melanoma with and without metastasis (GEO ID: GDS**3**)  P-values that represent significant differences of melanoma tissue samples between those with and without metastasisHOXB2LAPTM5RGS1TINAGL1PMEPA1CX3CL1ICAM1

Genes (7): CX3CL1, HOXB2, ICAM1, LAPTM5, PMEPA1, RGS1, TINAGL1
Column: 1471-2164-15-S9-S2.nxml--Gene

Paper: PMC4290609
